Paper: PMC7657531
Source: Rummagene, which extracts columns of genes from supplementary tables. Genes are given as human symbols even where the study used another organism, and not in the table's order.

Column: ppat.1009030.s012.xlsx-Fig_1B-Unnamed_0
Caption: Excel spreadsheet containing data underlying the figures.(XLSX)  Click here for additional data file
Genes (1017): A1BG, ABI3BP, ADAM11, ADAM15, ADAM19, ADAM2, ADAM20, ADAM21, ADAM23, ADAM28, ADAM29, ADAM32, ADAM9, ADGRE1, ADGRE3, ADM, AGER, AGRN, ALCAM, AMIGO1, AMIGO2, AMIGO3, ANGPT1, ANGPT2, ANGPT4, ANGPTL2, ANGPTL3, ANGPTL4, ANGPTL7, ANTXR1, ANTXR2, AREG, ASGR1, ASGR2, ASTN2, ATRAID, AXL, AZGP1, B2M, BCAM, BCAN, BGN, BMP1, BMP10, BMP15, BMP2, BMP3, BMP4, BMP5, BMP8A, BMP8B, BMPR1A, BMPR1B, BMPR2, BSG, BSPH1, BTC, BTLA, BTN1A1, BTN2A1, BTN2A2, BTN3A3, BTNL2, BTNL3, BTNL8, BTNL9, C1QL1, C1QL2, C1QTNF4, C1QTNF5, C1R, C1S, C3, C5, C6, C7, C8A, C8B, C9, CADM1, CADM2, CADM3, CADM4, CCBE1, CCL11, CCL15, CCL17, CCL19, CCL2, CCL20, CCL22, CCL23, CCL24, CCL25, CCL27, CCL28, CCL3, CCL4L1, CD14, CD151, CD160, CD177, CD180, CD19, CD2, CD200, CD200R1, CD200R1L, CD207, CD209, CD226, CD244, CD27, CD274, CD276, CD28, CD300A, CD300C, CD300E, CD300LB, CD300LD, CD300LF, CD300LG, CD302, CD320, CD33, CD34, CD36, CD37, CD38, CD3D, CD3E, CD3G, CD4, CD40, CD40LG, CD44, CD47, CD48, CD5, CD53, CD55, CD58, CD59, CD6, CD63, CD69, CD7, CD70, CD72, CD74, CD79B, CD80, CD81, CD82, CD83, CD84, CD8B2, CD9, CD93, CD96, CD99, CDH1, CDH10, CDH13, CDH15, CDH17, CDH18, CDH19, CDH2, CDH20, CDH22, CDH24, CDH3, CDH5, CDH8, CDH9, CEACAM1, CEACAM16, CEACAM18, CEACAM19, CEACAM20, CEACAM21, CEACAM4, CEACAM5, CEACAM6, CEACAM7, CEACAM8, CFC1, CFC1B, CFHR4, CFI, CHAD, CHL1, CHODL, CILP, CILP2, CLEC10A, CLEC12A, CLEC12B, CLEC14A, CLEC17A, CLEC19A, CLEC1A, CLEC1B, CLEC2B, CLEC2D, CLEC3B, CLEC4A, CLEC4C, CLEC4E, CLEC4G, CLEC4M, CLEC5A, CLEC6A, CLEC7A, CLEC9A, CLMP, CNTFR, CNTN2, CNTN5, CNTNAP4, COLEC10, COLEC11, COLEC12, COMP, CPAMD8, CPN2, CRELD1, CRELD2, CRIPTO, CRLF1, CRLF2, CRTAC1, CRTAM, CSF2, CSF2RA, CSF2RB, CSF3, CSPG5, CTLA4, CX3CL1, CXCL1, CXCL10, CXCL11, CXCL13, CXCL14, CXCL16, CXCL2, CXCL3, CXCL5, CXCL6, CXCL8, CXCR2, DAG1, DAND5, DCN, DCST1, DCSTAMP, DGCR2, DLK1, DLK2, DLL1, DLL3, DSC3, EBI3, ECM2, EDA, EDA2R, EDAR, EDIL3, EFEMP1, EFEMP2, EFNA1, EFNA2, EFNA3, EFNA5, EFNB1, EFNB2, EFNB3, EGFL6, EGFL7, EGFLAM, EGFR, ELFN1, ELFN2, ELSPBP1, EMB, EMCN, ENTPD1, ENTPD3, EPGN, EPHA1, EPHA10, EPHA2, EPHA7, EPHA8, EPHB2, EPHB6, EPO, EPOR, EPYC, ERBB2, EREG, ERFE, ERMAP, ESAM, F11R, F12, F3, F7, F9, FAM171A1, FAM187A, FAM187B, FAM20C, FAS, FASLG, FAT2, FBLN5, FBN2, FBN3, FCAMR, FCAR, FCER1A, FCER2, FCGR2A, FCGR2C, FCGR3A, FCGRT, FCMR, FCRL1, FCRL2, FCRL3, FCRL4, FCRL5, FCRL6, FCRLA, FGF1, FGF10, FGF16, FGF18, FGF19, FGF20, FGF21, FGF23, FGF3, FGF5, FGF6, FGF7, FGF9, FGFBP3, FGFR1, FGFR3, FGFRL1, FLRT1, FLRT2, FLRT3, FLT3, FMOD, FNDC10, FNDC4, FNDC5, FNDC7, FSHR, FSTL5, GDF10, GDF11, GDF15, GDF2, GDF3, GDF5, GDF6, GDF9, GDNF, GFRA1, GFRA2, GFRA3, GHR, GML, GP1BA, GP1BB, GP2, GP5, GP6, GP9, GPA33, GPI, GPIHBP1, HABP2, HAMP, HAPLN1, HAPLN2, HAPLN3, HAPLN4, HAVCR2, HBEGF, HEPACAM, HEPACAM2, HGFAC, HHLA2, HLA-DOB, HLA-DRB1, HLA-F, HMGB2, HYAL1, HYAL2, HYAL3, ICAM1, ICAM2, ICAM3, ICOS, ICOSLG, IFITM10, IFNA13, IFNA14, IFNA17, IFNA2, IFNA5, IFNA6, IFNA8, IFNAR1, IFNAR2, IFNB1, IFNE, IFNG, IFNGR1, IFNGR2, IFNK, IFNL1, IFNL2, IFNL3, IFNLR1, IFNW1, IGDCC3, IGDCC4, IGF2, IGF2R, IGFALS, IGFBPL1, IGFL1, IGFL2, IGFL3, IGFLR1, IGIP, IGLL1, IGLL5, IGLON5, IGSF1, IGSF10, IGSF11, IGSF21, IGSF5, IGSF6, IGSF8, IGSF9, IL10RA, IL10RB, IL11RA, IL12A, IL12RB1, IL12RB2, IL13, IL13RA1, IL13RA2, IL15, IL15RA, IL16, IL17A, IL17B, IL17C, IL17D, IL17F, IL17RA, IL17RB, IL17RC, IL17RD, IL17RE, IL18BP, IL18RAP, IL19, IL1A, IL1B, IL1R1, IL1R2, IL1RAP, IL1RAPL1, IL1RAPL2, IL1RN, IL2, IL20, IL20RA, IL20RB, IL21, IL21R, IL22, IL22RA1, IL22RA2, IL23A, IL23R, IL25, IL27RA, IL2RA, IL2RB, IL2RG, IL3, IL31, IL31RA, IL32, IL33, IL33R, IL34, IL36A, IL36B, IL36G, IL36R, IL36RN, IL37, IL38, IL3RA, IL4, IL40, IL4R, IL5, IL5RA, IL6, IL6R, IL6ST, IL7, IL7R, IL9, IL9R, ILDR1, ILDR2, INS, INSL5, INSL6, ISLR, ISLR2, ITGA2, ITGA5, ITGA6, ITGA8, ITGAM, ITGAX, ITGB1, ITGB2, ITGB5, ITGB6, ITGB7, ITGB8, ITGBL1, IZUMO1, JAG1, JAG2, JAM3, JAML, JCHAIN, KAZALD1, KERA, KIR2DL4, KIR2DL5B, KIR2DS2, KIR2DS3, KIR2DS4, KIR2DS5, KIR3DL2, KIR3DL3, KIR3DS1, KIRREL1, KIRREL2, KITLG, KLRB1, KLRC1, KLRC2, KLRC3, KLRD1, KLRF1, KLRF2, KLRG1, KLRK1, LAG3, LAIR1, LAIR2, LAMA3, LAMC1, LDLR, LGI1, LGI2, LGI3, LGI4, LGR5, LGR6, LHCGR, LIF, LIFR, LILRA1, LILRA3, LILRA4, LILRA5, LILRA6, LILRB1, LILRB2, LILRB3, LILRB4, LINGO2, LINGO3, LINGO4, LOX, LRCH3, LRFN1, LRFN2, LRFN3, LRFN4, LRFN5, LRG1, LRIT1, LRIT2, LRIT3, LRP11, LRRC15, LRRC19, LRRC24, LRRC25, LRRC26, LRRC32, LRRC37B, LRRC38, LRRC3B, LRRC3C, LRRC4, LRRC4C, LRRC52, LRRC55, LRRC8A, LRRC8B, LRRC8C, LRRC8D, LRRN1, LRRN2, LRRN4CL, LRRTM1, LRRTM2, LRRTM4, LRTM1, LRTM2, LSAMP, LSR, LTA, LTBR, LTF, LUM, LY6D, LY6E, LY6G5B, LY6G5C, LY6G6C, LY6G6D, LY6G6F, LY6H, LY6K, LY75, LY9, LYNX1, LYPD1, LYPD2, LYPD3, LYPD4, LYPD5, LYPD6, LYPD6B, LYPD8, MADCAM1, MAG, MASP1, MATN1, MATN2, MATN4, MBL2, MDGA1, MDGA2, MEGF6, MEGF9, MELTF, MEP1A, MFAP3, MFAP3L, MICA, MICB, MIF, MILR1, MMP15, MMP17, MMP2, MMP24, MMP28, MMP9, MMRN1, MOG, MPIG6B, MPL, MPZL1, MPZL2, MPZL3, MR1, MRC1, MSR1, MST1, MSTN, MUC1, MUC13, MUC21, MUC5AC, MUSK, MXRA8, MYDGF, NAGPA, NCAM1, NCR1, NCR2, NCR3, NCR3LG1, NECTIN1, NECTIN2, NECTIN3, NECTIN4, NEGR1, NELL1, NFAM1, NGF, NGFR, NLGN4Y, NPHS1, NPNT, NPTN, NRG1, NRG2, NRG4, NRP1, NRP2, NRXN1, NT5E, NTF3, NTF4, NTM, NTN3, NTNG1, NTNG2, NTRK1, NTRK2, NTRK3, NXPE1, OGN, OIT3, OLR1, OMD, OPCML, OPTC, PAMR1, PAPLN, PATE1, PATE3, PATE4, PCDH10, PCDH12, PCDH20, PCDH9, PCDHA9, PCDHB1, PCDHB11, PCDHB15, PCDHB16, PCDHB3, PCDHB5, PCDHB6, PCDHB7, PCDHB9, PCDHGA4, PCDHGB3, PCDHGB6, PCSK1N, PCSK9, PDCD1, PDCD1LG2, PDGFA, PDGFB, PDGFC, PDGFD, PDGFRA, PDGFRB, PF4, PGAP6, PGLYRP1, PIGR, PILRA, PILRB, PINLYP, PIP, PKDCC, PLAT, PLAUR, PLXNA4, PODN, PODNL1, PPBP, PPT2, PRELP, PRG3, PRLR, PROC, PROCR, PROS1, PROZ, PRTG, PSCA, PSG2, PSG4, PSG5, PSG6, PSG8, PSG9, PSPN, PTGS1, PTGS2, PTPRC, PTPRJ, PTPRO, PTX3, PVR, REG1A, REG1B, REG3G, REG4, RELT, RNLS, ROR1, ROR2, ROS1, RTN4RL1, RTN4RL2, RXFP1, RXFP2, SCARA3, SCARF2, SCN1B, SCN2B, SCN3B, SCN4B, SCUBE1, SDC1, SDC2, SDC4, SECTM1, SELE, SELL, SEMA3B, SEMA3C, SEMA3D, SEMA3E, SEMA4B, SEMA4C, SEMA4D, SEMA4F, SEMA6C, SEMA7A, SFTPA1, SFTPA2, SFTPD, SIGIRR, SIGLEC10, SIGLEC11, SIGLEC12, SIGLEC14, SIGLEC15, SIGLEC16, SIGLEC5, SIGLEC6, SIGLEC7, SIGLEC8, SIGLEC9, SIRPA, SIRPB2, SIRPD, SIRPG, SLAMF1, SLAMF6, SLAMF7, SLAMF8, SLAMF9, SLITRK3, SLURP1, SPACA4, SPACA6, SRPX, SRPX2, SSC4D, STIM2, TAC4, TARM1, TEK, TENM1, TEX101, TFR2, TFRC, TGFA, TGFB1, TGFB2, TGFB3, TGFBI, TGFBR1, TGFBR2, THBD, THBS2, THBS3, THY1, TIGIT, TLR1, TLR2, TLR3, TLR5, TLR6, TLR8, TLR9, TMEFF1, TMEM130, TMEM25, TMEM81, TMEM8B, TMIGD1, TMIGD2, TNF, TNFRSF10A, TNFRSF10B, TNFRSF10C, TNFRSF10D, TNFRSF11A, TNFRSF11B, TNFRSF12A, TNFRSF14, TNFRSF17, TNFRSF18, TNFRSF19, TNFRSF1A, TNFRSF1B, TNFRSF21, TNFRSF4, TNFRSF6B, TNFRSF8, TNFRSF9, TNFSF10, TNFSF11, TNFSF13, TNFSF13B, TNFSF14, TNFSF15, TNFSF18, TNFSF8, TNFSF9, TPBG, TPBGL, TRABD2A, TREM1, TREM2, TREML1, TREML2, TREML4, TSHR, TSKU, TSLP, TSPAN1, TSPAN12, TSPAN13, TSPAN15, TSPAN17, TSPAN18, TSPAN2, TSPAN3, TSPAN31, TSPAN33, TSPAN6, TSPAN7, TSPAN8, TSPAN9, TYRO3, TYROBP, UNC5A, UNC5B, UNC5C, UNC5D, UPK1A, UPK1B, VASN, VCAM1, VEGFA, VEGFB, VEGFC, VEGFD, VLDLR, VSIG1, VSIG2, VSIG4, VSIG8, VSIR, VSTM1, VSTM2A, VSTM2B, VSTM2L, VSTM4, VSTM5, VTCN1, VWA2, WFIKKN1, WIF1, XCL1, XCL2, ZPBP, ZPBP2

Column: ppat.1009030.s012.xlsx-Fig_S7A-Unnamed_0
Caption: Excel spreadsheet containing data underlying the figures.(XLSX)  Click here for additional data file
Genes (5): IL10, IL17A, IL4, IL5, TNF

Column: ppat.1009030.s002.docx-0-Protein
Caption: burgdorferi N40 also exhibited additional predicted interactions with select human extracellular and secreted proteins (**S2 Table**)  Top hits from yeast display screen for B. burgdorferi N40 in order of descending enrichment scores.(DOCX)  Click here for additional data file
Genes (10): GP1BB, IL32, LAIR2, LRRTM2, NRP2, PGLYRP1, REG4, TLR3, TMEM130, TYRO3
